Paper: PMC11106441
Source: Rummagene, which extracts columns of genes from supplementary tables. Genes are given as human symbols even where the study used another organism, and not in the table's order.

Column: DataSheet_2.xlsx-IBD-id
Genes (787): A4GALT ABCB4 ABCC3 ABCD3 ABHD8 ABLIM3 ABT1 ACACB ACR ACSBG1 ACSL1 ACSL4 ACTN1 ACYP1 ADAM15 ADAM9 ADAMTS6 ADCY6 ADGRE2 ADGRG1 ADGRG3 ADIPOR1 ADM ADORA2B AGAP1 AGPAT4 AHSP AICDA AKAP13 AKR1C3 AKT2 ALAS2 ALG12 ALOX12 ALOX5AP ALPL AMFR AMMECR1 ANGPTL4 ANKZF1 ANPEP ANXA3 ANXA6 AP1G2 APBB1IP APH1B APP AQP9 ARG1 ARHGAP6 ARHGEF10 ARPC5L ASIP ASPSCR1 ATAD2 ATF3 ATM ATP10D ATP6V1B1 ATXN2L BASP1 BAX BCAT1 BCL2A1 BCL2L1 BEX3 BLVRB BMERB1 BMS1 BPGM BRIX1 BTN3A3 BTNL8 C11orf21 C2CD2L C3AR1 C3orf18 C5AR1 C8B CA1 CA2 CA4 CABP5 CACNA2D2 CACNA2D3 CAPN3 CAPRIN2 CASP5 CASP6 CAVIN2 CCL2 CCL7 CCNL2 CCR1 CCRL2 CCT2 CD14 CD151 CD160 CD247 CD320 CD40LG CD58 CD7 CD72 CD86 CD9 CD93 CDA CDADC1 CDC34 CDCP1 CDK10 CDK5RAP1 CDK7 CFAP20 CFAP45 CH25H CHI3L1 CHMP6 CHST15 CHSY1 CIC CIDEA CLDN15 CLDN5 CLDND1 CLEC5A CLEC7A CLIC3 CLK2 CLK4 CLSTN2 CLU CNGA1 COL6A3 COLQ CORO1C CRIP2 CRMP1 CRY2 CTBS CTDSPL CTNNAL1 CTSW CTTN CXCL1 CXCL2 CXCL3 CXCL5 CXCR1 CYP1A1 CYP1B1 CYP20A1 CYP27A1 CYP4F3 CZIB DDX1 DDX18 DDX3Y DDX56 DENND1B DENND2D DEPDC5 DFFB DHX15 DHX35 DHX38 DHX8 DLG5 DLX5 DNAJB6 DNAJC10 DNAJC2 DNASE1L2 DOCK4 DOK3 DPP3 DRAM1 DSE DUSP6 DYNC1LI2 DYNC2I1 DYNLL1 DYSF E2F5 E4F1 EDC4 EDN1 EDNRB EED EFHC1 EGF EGR1 EGR2 EGR3 EHD3 EHMT2 ELAC2 ELF2 ELK3 EMP1 ENC1 ENO3 EPB41L3 EPB42 EPHX2 EREG ETFA EXO1 EYA4 EZH2 F13A1 F3 FAM110B FANCF FBXL4 FBXO21 FBXW7 FCAR FCER1G FCF1 FCGBP FCGR2A FECH FFAR2 FGF13 FGF9 FHL2 FIRRM FKBP11 FKBP1B FLT3 FOSB FOSL1 FOXC2 FOXH1 FPR1 FPR2 FSTL1 FTCD FTH1 FUBP1 FUT8 G0S2 GAB2 GADD45G GAS2L1 GATA3 GDAP1 GFI1 GIPR GK GLRX5 GMPR GNA12 GNA15 GNAZ GNG10 GNG11 GNLY GNRH1 GPATCH1 GPR171 GPR183 GPRASP1 GPRC5A GPX1 GPX3 GRAMD2B GRB14 GRINA GSDMB GSN GSTO1 GTPBP8 GUCY1B1 GYPA GYPE GZMA GZMB GZMH GZMK GZMM H1-0 H1-4 H2AC4 H2AC6 H2AC8 H2BC11 H2BC12 H2BC14 H2BC17 H2BC21 H2BC5 H2BC9 H3C8 H4C8 HBD HBE1 HBEGF HBQ1 HEY1 HGD HHLA2 HLTF HMBOX1 HMGB1 HMGXB4 HNRNPA1 HOMER1 HOMER2 HOPX HP1BP3 HPSE HSF2 ID3 IER3 IFI44L IFNAR2 IGF2BP2 IL10 IL10RB IL12A IL12RB2 IL18RAP IL1B IL1R1 IL1R2 IL1RN IL2RB IL36R IL6 IL6R IL7R IL9 IMPG2 ING3 INPP5B INSIG1 IP6K2 IRF2 ISLR ITGA2B ITGB1BP2 ITGB3 ITGB5 JCHAIN JUP KBTBD4 KCNJ15 KIF20B KIF5B KIFAP3 KIR2DL1 KIR2DS2 KIR2DS4 KIR2DS5 KIR3DS1 KLC2 KLF1 KLF6 KLHDC2 KLHL11 KLHL25 KLHL27 KLHL3 KLRB1 KLRC4 KLRD1 KLRF2 KNTC1 KRI1 KRR1 KRT1 KRT23 LAMB3 LAMP2 LAS1L LCN2 LGMN LHFPL2 LIAS LILRA4 LILRA5 LIMK2 LMTK1 LRP10 LRRC20 LTBP3 LUC7L LY9 LY96 LYL1 LZTFL1 MAFB MANSC1 MAP2 MAP3K1 MAP3K8 MARCKS MARK2 MAT1A MATK MBNL3 MBOAT7 MC3R MDM4 MED1 MED17 MED6 MEFV MEIS1 METTL2B METTL3 METTL8 MFHAS1 MGAM MGLL MIA MICAL3 MIPEP MLH3 MMD MME MMP25 MMP9 MMRN1 MN1 MNDA MPHOSPH10 MPHOSPH8 MPHOSPH9 MPL MPP1 MRNIP MRPL17 MRPL35 MRPL4 MS4A1 MTRF1 MVD MYBL1 MYCBP2 MYL4 MYL9 MYLIP MYOM2 NAALADL1 NAMPT NARS1 NCR3 NDC80 NDN NDUFAF3 NFE2 NFIL3 NIBAN1 NID2 NINJ1 NIP7 NKG7 NKTR NKX2-5 NLRP2 NME3 NOL11 NOL12 NR1D2 NRAP NRGN NSUN5 NSUN6 NT5M NUDT1 NUDT2 NUP88 ODF2 OGT OLR1 ORM1 P2RX1 P2RX7 PABPN1 PACSIN2 PAK1IP1 PALB2 PAN2 PAX1 PAX5 PCNT PCTP PCYOX1 PDAP1 PDCD5 PDE2A PDGFC PDLIM1 PDLIM7 PDZK1IP1 PF4 PF4V1 PGGHG PGLYRP1 PGRMC1 PHACTR1 PHC2 PHLDA1 PHLDA2 PI3 PIBF1 PICALM PIK3C2B PIK3CA PIN1 PLA2G12A PLAAT1 PLAUR PLEK2 PLEKHA1 PLEKHF1 PLK2 PLPP2 PLSCR1 POLA1 POLI POLR3D POP5 PPBP PPCDC PPIF PPP1R15A PPP4R3A PPWD1 PRF1 PRG4 PRKAR2B PRKCH PRKCZ PROS1 PRPF38B PRR11 PRSS23 PSG2 PSMD11 PTAFR PTCD3 PTGDS PTGES PTGS1 PTGS2 PVALB PWP2 QPCT QSOX1 QTRT1 RAB1B RABGGTB RADX RAI2 RAP1A RASA3 RASGRP2 RASSF1 RASSF4 RBBP5 RBBP6 RBM10 RBM14 RBM19 RBM41 RBM47 RBM6 RDH8 REL REPS1 REPS2 RFC1 RFC4 RFX2 RHBDF1 RHOBTB1 RIC8B RINT1 RIOK2 RIT2 RLIG1 RNF144A RNF170 RNF19A RNF19B RNF24 RO60 RPF1 RPL39L RPS6KB1 RRAGD RRP15 RRP9 RRS1 RTN2 RUFY1 RUFY3 RUSF1 RXRA S100A11 S100P S1PR5 SAMSN1 SAP30BP SATB1 SCARF1 SCIN SCTR SDC2 SDC4 SEC24C SEC31B SELENBP1 SEMA6B SERPINB2 SERPINF1 SET SETD4 SETD5 SETD6 SGK1 SGSM3 SIGLEC5 SIRPA SIT1 SLA SLC10A1 SLC12A6 SLC13A2 SLC15A3 SLC22A4 SLC24A3 SLC25A37 SLC30A1 SLC33A1 SLC38A1 SLC39A1 SLC4A1 SLC5A6 SLC66A2 SLC6A6 SLC6A8 SLC7A11 SLCO4A1 SLPI SLTM SMOX SMYD5 SNAP23 SNCA SNRNP35 SNRNP70 SOCS3 SPARC SPG11 SPO11 SPP1 SPRY2 SSTR1 ST6GALNAC2 STEAP4 STXBP2 SUPV3L1 SUZ12 SYN1 SYNE1 SYP TAF1C TAL1 TCAP TCERG1 TEKT2 TFB2M TFE3 TGFB1I1 TGFBR3 TGM2 THBD THBS1 THBS4 THOC1 TIMM22 TIMM50 TIMP1 TIMP2 TIPRL TLN1 TLR2 TLR4 TLR8 TMCC2 TMEM115 TMEM127 TMEM140 TMEM158 TMEM168 TMEM184B TMOD1 TMPO TNFAIP6 TNFRSF1B TNFSF4 TNNT1 TNS1 TOP3B TOP6BL TPD52L2 TPM1 TPM2 TPM4 TPSD1 TRABD TRAF3IP3 TRAF4 TRAPPC10 TREM1 TRIB1 TRIM9 TRMT11 TRMU TRPM6 TSC22D1 TSFM TSGA10 TSLIG3A TSPAN5 TTC27 TTC38 TTLL1 TUBB1 TUBB2A TXK UBXN2B UBXN7 UGCG URB2 USP9Y UVRAG VAMP1 VIL1 VILL VNN1 VNN2 VPS37C VWF WASF3 WBP2 WDR46 WIPF1 WIPI1 WNT16 XAF1 XCL1 XK XPNPEP2 YES1 YIPF3 YJU2 ZAP70 ZBED1 ZBTB16 ZBTB20 ZCCHC24 ZFP30 ZGPAT ZHX2 ZNF12 ZNF184 ZNF185 ZNF227 ZNF428 ZNF430 ZNF529 ZNF551 ZNF571 ZNF652 ZNF711 ZNF83 ZNF84 ZNF91 ZPBP

Column: DataSheet_2.xlsx-SLE-id
Genes (260): ABCA1 ABCB1 ACOT9 ACP5 ADM AKR1C3 ALPK1 ANXA3 ARG1 ASGR2 ATP1B2 ATP6V0E2 ATP8B4 AUTS2 AZU1 BIN1 BLK BLVRA BST1 BST2 C1QB C3AR1 CAMP CCL2 CCL8 CCNB2 CCR1 CD160 CD163 CD19 CD1C CD247 CD300C CD38 CD40LG CD6 CD7 CD72 CD79A CD79B CDC20 CDC37 CEACAM1 CEACAM6 CEACAM8 CFAP410 CHMP5 CISH CKAP4 CLEC1B CLEC5A CLIC3 CNTNAP2 COBLL1 COL17A1 CRIP2 CTSG CXCL10 CXCR5 CXCR6 CYBB DDX60 DEFA4 DHRS9 DHX58 DYNLT1 ECHDC3 EIF2AK2 EIF3L EIF4B ELANE EPB41L3 F5 FAM8A1 FBL FCER1A FCER2 FCGR1A FCMR FFAR2 FKBP5 FNBP4 FUT4 GARRE1 GBP1 GINS2 GLS GNA15 GNG7 GNLY GRN GZMK H1-0 HBQ1 HDC HERC5 HERC6 HESX1 HK3 HLA-DOA HLA-DOB HLA-DPA1 HLA-DPB1 HLA-DQA1 HLA-DQB1 HNRNPH1 HP ID3 IFI16 IFI27 IFI35 IFI44 IFI44L IFI6 IFIH1 IFIT1 IFIT2 IFIT3 IFIT5 IFITM1 IFITM3 IL1RN IL2RB IL7R IRAK3 IRF7 ISG15 ITPK1 ITPR3 JAK1 JAK2 KLF13 KLHL22 KLHL3 KLRB1 KLRF2 LAG3 LAMA5 LAMP3 LAP3 LCN2 LGALS3BP LGALS9 LHFPL2 LIN7A LMNB1 LMO2 LTB4R LTF LY6E MAFB MDC1 MEF2D MFHAS1 MMP8 MPO MS4A3 MT1F MT2A MTF1 MX1 MX2 MYB MYD88 NADK NCAPG NCR3 NOD2 OAS1 OAS2 OAS3 OASL OLFM4 OLR1 OSBPL10 OTOF P2RY10 PARP12 PASK PLEKHA1 PLEKHF1 PLSCR1 PPP1R13B PRTN3 PSTPIP2 PTGDR PTGDS PVRIG REC8 RETN RGL1 RIGI RIN2 RNASE2 RNASE3 RPL22 RPS3 RSAD2 RTP4 S1PR5 SAMD9 SAP30 SCD SCO2 SERPING1 SGSM2 SIAH2 SIGLEC1 SLC2A5 SLPI SMCHD1 SNTB1 SOCS1 SORT1 SP110 SPATS2L SPOCK2 SPTLC2 SQOR SRBD1 SRRM2 STARD8 STAT1 STAT2 STIP1 STMN3 TAP1 TAP2 TCN1 TCN2 TDRD7 TENT5A TGFBR3 TIMM10 TLR2 TMCC2 TMEM140 TMEM204 TNFAIP6 TNFSF10 TOP2A TOR1B TRAFD1 TRIM21 TRIM22 TRIM25 TSPAN13 TYMP TYMS UBE2L6 UNC93B1 USP18 VCAN VNN1 VPREB3 WDR59 XAF1 ZBP1 ZNF329 ZSCAN18

Column: DataSheet_2.xlsx-common_gene_list-id
Genes (49): ADM AKR1C3 ANXA3 ARG1 C3AR1 CCL2 CCR1 CD160 CD247 CD40LG CD7 CD72 CLEC5A CLIC3 CRIP2 EPB41L3 FFAR2 GNA15 GNLY GZMK H1-0 HBQ1 ID3 IFI44L IL1RN IL2RB IL7R KLHL3 KLRB1 KLRF2 LCN2 LHFPL2 MAFB MFHAS1 NCR3 OLR1 PLEKHA1 PLEKHF1 PLSCR1 PTGDS S1PR5 SLPI TGFBR3 TLR2 TMCC2 TMEM140 TNFAIP6 VNN1 XAF1

Column: DataSheet_3.xlsx-Sheet1-ACOT9
Genes (67): ACTR1A ADM AKR1C3 ANXA3 ARG1 C3AR1 CCL2 CCR1 CCRL2 CD160 CD247 CD40LG CD7 CD72 CLEC5A CLIC3 CRIP2 CTDSP2 EPB41L3 FFAR2 GNA15 GNLY GZMK H1-0 HBQ1 ID3 IFI27 IFI44 IFI44L IL1RN IL2RB IL7R INTS15 ITCH JUP KLHL3 KLRB1 KLRF1 LCN2 LHFPL2 MAFB MARCKSL1 MFHAS1 MGAT1 NCR3 NTSR1 OLR1 PLEKHA1 PLEKHF1 PLSCR1 PML PNMA3 PTGDS RALGPS1 RGL1 RNASE1 S1PR5 SERPINB8 SLPI STARD8 TGFBR3 TLR2 TMCC2 TMEM140 TNFAIP6 VNN1 XAF1
